Paper: PMC3580496
Gene lists read by software from the paper's tables and supplementary files (Rummagene). Names were converted to human gene symbols, whatever the organism studied; row order is not kept.

Column: gb-2012-13-11-r104-S3.TXT--Genes
Caption: pathway activation status for two microarray datasets (GSE20711 from Dedeurwaerder et al. [45], and ISDB6**3**)  Additional file 3Intersections of differentially expressed genes in three breast cancer studies  Click here for file
Genes (54): SCUBE2, MPPED2, MMP2, COL5A3, AGO2, TSLIG3A, PGR, CRIP1, UPP1, PVR, KIF3A, CEACAM7, RARA, STAC, CHI3L1, CDC50B, SMN1, AKR1B1, AKR7A3, KCNN4, TRIM8, ADORA2B, IFRD1, C14orf132, AGR2, GREB1, WWP1, LOX, IGFBP4, RPP40, IL6ST, CCDC170, NCAM2, PAIP1, KRT16, CXCL8, ADCY1, S100A8, CYB5A, UCK2, KCNE4, MST1, LIN7A, SIAH2, ERCC6L, ERBB4, TIPARP, RARRES1, CTPS1, NOVA1, TFF1, AMD1, MACIR, IVL
